Source: Rummagene, which extracts columns of genes from supplementary tables. Genes are given as human symbols even where the study used another organism, and not in the table's order.

Genes (11): VAT1L CH25H HOXB6 MAPK13 SP1 ACTA1 CFTR NDUFA10 DLL1 THY1 GRM6
Column: NIHMS1607577-supplement-2.xlsx-Supplementary_Table_5b_HIV__Del-Unnamed_72
Caption: Kampala. Of these, 118 comprised our discovery cohort and 89 comprised our extension cohort (**Supplementary Tables 1**)

Genes (12): HARS1 MRPL18 PKD2L1 ACTN2 UPK2 PSMB8 TARBP2 MEAK7 HOXB7 DGKH CFAP96 CHN2
Column: NIHMS1607577-supplement-2.xlsx-Supplementary_Table_5b_HIV__Del-Unnamed_73
Caption: Kampala. Of these, 118 comprised our discovery cohort and 89 comprised our extension cohort (**Supplementary Tables 1**)

Genes (12): CHRM2 ADAR WFDC1 ZBTB16 CCDC122 HK3 PSMB9 HOXB8 BTAF1 CLDN20 NEU2 TMBIM6
Column: NIHMS1607577-supplement-2.xlsx-Supplementary_Table_5b_HIV__Del-Unnamed_74
Caption: Kampala. Of these, 118 comprised our discovery cohort and 89 comprised our extension cohort (**Supplementary Tables 1**)

Genes (13): HMMR NOX3 AP1S1 MTHFSD STOML3 NPPC GALNTL6 ZNF202 RGL2 TFCP2 ADORA1 PAPSS2 HOXB9
Column: NIHMS1607577-supplement-2.xlsx-Supplementary_Table_5b_HIV__Del-Unnamed_75
Caption: Kampala. Of these, 118 comprised our discovery cohort and 89 comprised our extension cohort (**Supplementary Tables 1**)

Genes (13): DBNDD1 VDR TFB1M FRG2 CUL5 HNRNPAB ADORA3 PAX3 ERICH6B CLCN1 INA HSD17B1 RING1
Column: NIHMS1607577-supplement-2.xlsx-Supplementary_Table_5b_HIV__Del-Unnamed_76
Caption: Kampala. Of these, 118 comprised our discovery cohort and 89 comprised our extension cohort (**Supplementary Tables 1**)

Genes (11): PDCD1 WNT1 HNRNPH1 IFI35 KLHL36 AIG1 BRD2 BARX2 PDLIM1 CBY2 PARP1
Column: NIHMS1607577-supplement-2.xlsx-Supplementary_Table_5b_HIV__Del-Unnamed_77
Caption: Kampala. Of these, 118 comprised our discovery cohort and 89 comprised our extension cohort (**Supplementary Tables 1**)

Genes (12): IGFBP4 ADSS2 HRH2 SLC25A30 SNX9 RNF5 WNT10B FBXO31 PDE6D ZPR1 NEURL1 COL1A2
Column: NIHMS1607577-supplement-2.xlsx-Supplementary_Table_5b_HIV__Del-Unnamed_78
Caption: Kampala. Of these, 118 comprised our discovery cohort and 89 comprised our extension cohort (**Supplementary Tables 1**)

Genes (11): CMIP VTA1 ITGA2B LGI1 AGL CPA1 USP2 SERPINE2 HSPA4 RPS10 MAP3K12
Column: NIHMS1607577-supplement-2.xlsx-Supplementary_Table_5b_HIV__Del-Unnamed_79
Caption: Kampala. Of these, 118 comprised our discovery cohort and 89 comprised our extension cohort (**Supplementary Tables 1**)

Genes (12): HSPA9 TUBA1A CDT1 AGT PCSK7 CPA2 MPC1 PPP1R7 ITGA3 SIAH3 RPS18 NOLC1
Column: NIHMS1607577-supplement-2.xlsx-Supplementary_Table_5b_HIV__Del-Unnamed_80
Caption: Kampala. Of these, 118 comprised our discovery cohort and 89 comprised our extension cohort (**Supplementary Tables 1**)

Genes (11): CLDN4 FREM2 MAP1LC3B NDST1 ITGB3 RXRB HECA HTR3B AK2 PSMD1 GSTO1
Column: NIHMS1607577-supplement-2.xlsx-Supplementary_Table_5b_HIV__Del-Unnamed_81
Caption: Kampala. Of these, 118 comprised our discovery cohort and 89 comprised our extension cohort (**Supplementary Tables 1**)

Genes (12): PTH2R MINPP1 AAAS HTR4 DYNLRB2 AK4 JUP KCTD4 UNC93A ZW10 VPS52 CLDN3
Column: NIHMS1607577-supplement-2.xlsx-Supplementary_Table_5b_HIV__Del-Unnamed_82
Caption: Kampala. Of these, 118 comprised our discovery cohort and 89 comprised our extension cohort (**Supplementary Tables 1**)

Genes (12): KIF20B UBE4A HSDL1 SOAT2 NHLRC3 CRHR2 MTRF1L PTMA IK ALDH9A1 SRSF3 KPNB1
Column: NIHMS1607577-supplement-2.xlsx-Supplementary_Table_5b_HIV__Del-Unnamed_83
Caption: Kampala. Of these, 118 comprised our discovery cohort and 89 comprised our extension cohort (**Supplementary Tables 1**)

Genes (12): KRT9 EI24 RMND1 NPFF ALPL SH3PXD2A SKIC2 SERP2 CRISPLD2 CUX1 PTPRN IL3
Column: NIHMS1607577-supplement-2.xlsx-Supplementary_Table_5b_HIV__Del-Unnamed_84
Caption: Kampala. Of these, 118 comprised our discovery cohort and 89 comprised our extension cohort (**Supplementary Tables 1**)

Genes (11): CYP3A7 SPIRE2 FEZ1 KRT10 ENDOU PHF10 SNRPC SLK SERTM1 ALX3 IL4
Column: NIHMS1607577-supplement-2.xlsx-Supplementary_Table_5b_HIV__Del-Unnamed_85
Caption: Kampala. Of these, 118 comprised our discovery cohort and 89 comprised our extension cohort (**Supplementary Tables 1**)

Genes (12): IL5 ZNF469 ZNF518A SRPK1 CYP3A4 RPE KRT75 KRT12 CLDN24 ARHGAP32 ERMARD AMPD1
Column: NIHMS1607577-supplement-2.xlsx-Supplementary_Table_5b_HIV__Del-Unnamed_86
Caption: Kampala. Of these, 118 comprised our discovery cohort and 89 comprised our extension cohort (**Supplementary Tables 1**)

Genes (11): KRT13 RPL37A CNTNAP4 CYP3A5 C2CD2L FRAT1 AMPD2 IL9 AGPAT4 SCAF11 TAF11
Column: NIHMS1607577-supplement-2.xlsx-Supplementary_Table_5b_HIV__Del-Unnamed_87
Caption: Kampala. Of these, 118 comprised our discovery cohort and 89 comprised our extension cohort (**Supplementary Tables 1**)

Genes (10): SAG RBM7 ACTR1A KRT14 AMY1A DDX23 TULP4 IL12B CYP51A1 TAP1
Column: NIHMS1607577-supplement-2.xlsx-Supplementary_Table_5b_HIV__Del-Unnamed_88
Caption: Kampala. Of these, 118 comprised our discovery cohort and 89 comprised our extension cohort (**Supplementary Tables 1**)

Genes (11): ZNF276 KRT15 DGKB TTL TAP2 CCL20 MPZL2 SLC4A8 IL13 NPM3 AMY1B
Column: NIHMS1607577-supplement-2.xlsx-Supplementary_Table_5b_HIV__Del-Unnamed_89
Caption: Kampala. Of these, 118 comprised our discovery cohort and 89 comprised our extension cohort (**Supplementary Tables 1**)

Genes (11): ADGRG6 AMY1C DDC RPP30 ESPL1 KCNG4 IRF1 HYOU1 KRT16 TAPBP SLC4A3
Column: NIHMS1607577-supplement-2.xlsx-Supplementary_Table_5b_HIV__Del-Unnamed_90
Caption: Kampala. Of these, 118 comprised our discovery cohort and 89 comprised our extension cohort (**Supplementary Tables 1**)

Genes (11): KRT17 AMY2A ATP5MG NHSL1 SORBS1 GSDME SLC11A1 ITK TCF19 SDR42E1 DAZAP2
Column: NIHMS1607577-supplement-2.xlsx-Supplementary_Table_5b_HIV__Del-Unnamed_91
Caption: Kampala. Of these, 118 comprised our discovery cohort and 89 comprised our extension cohort (**Supplementary Tables 1**)

Genes (12): AMY2B PKD1L2 CCDC169 KRT19 ADAMTS8 TROAP PLEKHG1 KCNMB1 DLD ERLIN1 SP100 TCP11
Column: NIHMS1607577-supplement-2.xlsx-Supplementary_Table_5b_HIV__Del-Unnamed_92
Caption: Kampala. Of these, 118 comprised our discovery cohort and 89 comprised our extension cohort (**Supplementary Tables 1**)

Genes (11): LBX1 LCP2 SPP2 TREH DLX5 KRT31 ARID1B RNF166 DNM1L APCS TEAD3
Column: NIHMS1607577-supplement-2.xlsx-Supplementary_Table_5b_HIV__Del-Unnamed_93
Caption: Kampala. Of these, 118 comprised our discovery cohort and 89 comprised our extension cohort (**Supplementary Tables 1**)

Genes (11): TNF TMEM181 TNP1 APOA2 KRT32 NRG3 C16orf46 YAF2 CEP164 LECT2 DLX6
Column: NIHMS1607577-supplement-2.xlsx-Supplementary_Table_5b_HIV__Del-Unnamed_94
Caption: Kampala. Of these, 118 comprised our discovery cohort and 89 comprised our extension cohort (**Supplementary Tables 1**)

Genes (10): DYNC1I1 DNAAF1 ZBTB2 OGA KRT33A IGSF9B FASLG LTC4S TNS1 TUBA1B
Column: NIHMS1607577-supplement-2.xlsx-Supplementary_Table_5b_HIV__Del-Unnamed_95
Caption: Kampala. Of these, 118 comprised our discovery cohort and 89 comprised our extension cohort (**Supplementary Tables 1**)

Genes (11): ABRACL TNXB SMAD5 DPP6 ARF1 ADIRF KRT33B EXPH5 SPATA2L TUBA4A RAPGEF3
Column: NIHMS1607577-supplement-2.xlsx-Supplementary_Table_5b_HIV__Del-Unnamed_96
Caption: Kampala. Of these, 118 comprised our discovery cohort and 89 comprised our extension cohort (**Supplementary Tables 1**)

Genes (11): MFAP3 SLC26A3 RHOC TULP1 LDB3 SPATA33 PBOV1 PHLDB1 MCRS1 KRT34 VIL1
Column: NIHMS1607577-supplement-2.xlsx-Supplementary_Table_5b_HIV__Del-Unnamed_97
Caption: Kampala. Of these, 118 comprised our discovery cohort and 89 comprised our extension cohort (**Supplementary Tables 1**)

Genes (11): VARS1 KRT35 ARNT EGFR MGAT1 SIK2 WNT6 SMOC2 CPEB3 ATF7 ZC3H18
Column: NIHMS1607577-supplement-2.xlsx-Supplementary_Table_5b_HIV__Del-Unnamed_98
Caption: Kampala. Of these, 118 comprised our discovery cohort and 89 comprised our extension cohort (**Supplementary Tables 1**)

Genes (11): ULBP3 XRCC5 NCAPD3 NT5C2 MSX2 GALNT6 LASP1 CDYL2 ZNF76 ASTN1 ELN
Column: NIHMS1607577-supplement-2.xlsx-Supplementary_Table_5b_HIV__Del-Unnamed_99
Caption: Kampala. Of these, 118 comprised our discovery cohort and 89 comprised our extension cohort (**Supplementary Tables 1**)

Genes (11): ARHGEF12 SERPINC1 FAIM2 SLC38A8 PRRC2A DCPH1 NDUFA2 PDCD11 ZNF142 LGALS9 EN2
Column: NIHMS1607577-supplement-2.xlsx-Supplementary_Table_5b_HIV__Del-Unnamed_100
Caption: Kampala. Of these, 118 comprised our discovery cohort and 89 comprised our extension cohort (**Supplementary Tables 1**)

Genes (12): CCDC169-SOHLH2 ZDHHC14 BAG6 SORCS3 DDN LHX1 ATF3 SIK3 EPHA1 SLC22A31 NEUROG1 FZD5
Column: NIHMS1607577-supplement-2.xlsx-Supplementary_Table_5b_HIV__Del-Unnamed_101
Caption: Kampala. Of these, 118 comprised our discovery cohort and 89 comprised our extension cohort (**Supplementary Tables 1**)

Genes (10): SCG2 LIG3 ADGB EPHB4 WAPL GPANK1 RERE TNS2 VSIG2 NPM1
Column: NIHMS1607577-supplement-2.xlsx-Supplementary_Table_5b_HIV__Del-Unnamed_102
Caption: Kampala. Of these, 118 comprised our discovery cohort and 89 comprised our extension cohort (**Supplementary Tables 1**)

Genes (9): DDX39B BACE1 KCNH3 CUL3 ATP1A1 FRMD1 PPRC1 EPHB6 LPO
Column: NIHMS1607577-supplement-2.xlsx-Supplementary_Table_5b_HIV__Del-Unnamed_103
Caption: Kampala. Of these, 118 comprised our discovery cohort and 89 comprised our extension cohort (**Supplementary Tables 1**)

Genes (10): EPO NBR1 DGKD ZFPM1 PCDH1 ATP1A2 ABHD16A CBX5 RRP12 TRIM29
Column: NIHMS1607577-supplement-2.xlsx-Supplementary_Table_5b_HIV__Del-Unnamed_104
Caption: Kampala. Of these, 118 comprised our discovery cohort and 89 comprised our extension cohort (**Supplementary Tables 1**)

Genes (10): ERV3-1 CADM1 ATP1A4 TBC1D12 PCDHGC3 ADAD2 MAPT ANP32D STK16 SLC39A7
Column: NIHMS1607577-supplement-2.xlsx-Supplementary_Table_5b_HIV__Del-Unnamed_105
Caption: Kampala. Of these, 118 comprised our discovery cohort and 89 comprised our extension cohort (**Supplementary Tables 1**)

Genes (11): PDE6A ATP1B1 ADAM11 DNMBP POU2F3 CCDC170 ADAMTS18 SMUG1 HSD17B8 ETV1 KLF7
Column: NIHMS1607577-supplement-2.xlsx-Supplementary_Table_5b_HIV__Del-Unnamed_106
Caption: Kampala. Of these, 118 comprised our discovery cohort and 89 comprised our extension cohort (**Supplementary Tables 1**)

Genes (10): HINFP ATP2B4 PRPF40B EVX1 PDGFRB MYCT1 NELFE FRAT2 ADAM23 MEOX1
Column: NIHMS1607577-supplement-2.xlsx-Supplementary_Table_5b_HIV__Del-Unnamed_107
Caption: Kampala. Of these, 118 comprised our discovery cohort and 89 comprised our extension cohort (**Supplementary Tables 1**)

Genes (10): PFDN1 ULBP2 TMT1A EZH2 MLLT6 IFIT5 PER2 ATP5PB LST1 REXO2
Column: NIHMS1607577-supplement-2.xlsx-Supplementary_Table_5b_HIV__Del-Unnamed_108
Caption: Kampala. Of these, 118 comprised our discovery cohort and 89 comprised our extension cohort (**Supplementary Tables 1**)

Genes (10): ATP6V0B KCNK5 PITX1 FLNC ZNF778 DPCD MPO LETMD1 ULBP1 CDK5R2
Column: NIHMS1607577-supplement-2.xlsx-Supplementary_Table_5b_HIV__Del-Unnamed_109
Caption: Kampala. Of these, 118 comprised our discovery cohort and 89 comprised our extension cohort (**Supplementary Tables 1**)

Genes (9): OR8B8 POU4F3 CNOT9 AVPR1B MPP2 RND1 ACSF3 B3GALT4 SEC31B
Column: NIHMS1607577-supplement-2.xlsx-Supplementary_Table_5b_HIV__Del-Unnamed_110
Caption: Kampala. Of these, 118 comprised our discovery cohort and 89 comprised our extension cohort (**Supplementary Tables 1**)

Genes (10): OR8G1 MPP3 RACGAP1 SYNGAP1 PPP1R14C ADGRB2 LRRFIP1 LRIT1 PPP2CA NIPSNAP2
Column: NIHMS1607577-supplement-2.xlsx-Supplementary_Table_5b_HIV__Del-Unnamed_111
Caption: Kampala. Of these, 118 comprised our discovery cohort and 89 comprised our extension cohort (**Supplementary Tables 1**)

Genes (11): GBX1 TRIM37 TIMM8B WHR1 NUDT7 BCL9 GPR55 TCTN3 SENP1 PPP2R2B SF3B5
Column: NIHMS1607577-supplement-2.xlsx-Supplementary_Table_5b_HIV__Del-Unnamed_112
Caption: Kampala. Of these, 118 comprised our discovery cohort and 89 comprised our extension cohort (**Supplementary Tables 1**)

Genes (11): GCK TRIP12 LCOR SNAI3 BGLAP RNF8 MYL4 OR8B2 PDZRN4 RSPH3 MAPK9
Column: NIHMS1607577-supplement-2.xlsx-Supplementary_Table_5b_HIV__Del-Unnamed_113
Caption: Kampala. Of these, 118 comprised our discovery cohort and 89 comprised our extension cohort (**Supplementary Tables 1**)

Genes (11): WDR46 BMP8B DHH PROP1 ECEL1 GHRHR CIBAR2 MYO1D ANKRD2 ACAD8 TTLL2
Column: NIHMS1607577-supplement-2.xlsx-Supplementary_Table_5b_HIV__Del-Unnamed_114
Caption: Kampala. Of these, 118 comprised our discovery cohort and 89 comprised our extension cohort (**Supplementary Tables 1**)

Genes (10): CTU2 BRDT CNNM1 FBXO30 B3GAT1 EIF4E2 NAGLU GLI3 PURA ZBTB22
Column: NIHMS1607577-supplement-2.xlsx-Supplementary_Table_5b_HIV__Del-Unnamed_115
Caption: Kampala. Of these, 118 comprised our discovery cohort and 89 comprised our extension cohort (**Supplementary Tables 1**)

Genes (11): NEUROD2 RARS1 FAM120B DCPS PPT2 TTLL4 PABPN1L MYOF YARS2 C1QA GNA12
Column: NIHMS1607577-supplement-2.xlsx-Supplementary_Table_5b_HIV__Del-Unnamed_116
Caption: Kampala. Of these, 118 comprised our discovery cohort and 89 comprised our extension cohort (**Supplementary Tables 1**)

Genes (10): C1QB HDAC4 IRAK4 GNAI1 NF1 FNDC1 ZBTB44 PFDN6 RPS14 ANKRD1
Column: NIHMS1607577-supplement-2.xlsx-Supplementary_Table_5b_HIV__Del-Unnamed_117
Caption: Kampala. Of these, 118 comprised our discovery cohort and 89 comprised our extension cohort (**Supplementary Tables 1**)

Genes (10): LRP11 AGPAT1 SGCD GHITM NFE2L1 FARP2 FKBP11 GNB2 C1QC THYN1
Column: NIHMS1607577-supplement-2.xlsx-Supplementary_Table_5b_HIV__Del-Unnamed_118
Caption: Kampala. Of these, 118 comprised our discovery cohort and 89 comprised our extension cohort (**Supplementary Tables 1**)

Genes (10): TSBP1 C4BPA R3HCC1L SKP1 LTV1 KRT76 NGFR GNG11 DDX25 FARSB
Column: NIHMS1607577-supplement-2.xlsx-Supplementary_Table_5b_HIV__Del-Unnamed_119
Caption: Kampala. Of these, 118 comprised our discovery cohort and 89 comprised our extension cohort (**Supplementary Tables 1**)

Genes (10): POLL NME1 GNGT1 SERAC1 ABCB6 CSAD CLMB NTM SLC6A7 C4BPB
Column: NIHMS1607577-supplement-2.xlsx-Supplementary_Table_5b_HIV__Del-Unnamed_120
Caption: Kampala. Of these, 118 comprised our discovery cohort and 89 comprised our extension cohort (**Supplementary Tables 1**)

Genes (10): GPR22 C8A REPS1 EHMT2 SLC34A1 BIN2 ARPC2 CDON BLNK NME2
Column: NIHMS1607577-supplement-2.xlsx-Supplementary_Table_5b_HIV__Del-Unnamed_121
Caption: Kampala. Of these, 118 comprised our discovery cohort and 89 comprised our extension cohort (**Supplementary Tables 1**)

Genes (10): LIMA1 SIDT2 SLC22A4 C8B GPER1 PPIL4 ARL4C NMT1 KCNIP2 APOBEC2
Column: NIHMS1607577-supplement-2.xlsx-Supplementary_Table_5b_HIV__Del-Unnamed_122
Caption: Kampala. Of these, 118 comprised our discovery cohort and 89 comprised our extension cohort (**Supplementary Tables 1**)

Genes (10): NUDT3 GPR37 RAMP1 SLC22A5 EXOSC1 PPHLN1 PDE10A TRAPPC4 NOS2 CA6
Column: NIHMS1607577-supplement-2.xlsx-Supplementary_Table_5b_HIV__Del-Unnamed_123
Caption: Kampala. Of these, 118 comprised our discovery cohort and 89 comprised our extension cohort (**Supplementary Tables 1**)

Genes (10): HDAC7 STK38 CALHM2 SPEG NSF SYTL3 CACNA1E SLIT3 GRB10 SPA17
Column: NIHMS1607577-supplement-2.xlsx-Supplementary_Table_5b_HIV__Del-Unnamed_124
Caption: Kampala. Of these, 118 comprised our discovery cohort and 89 comprised our extension cohort (**Supplementary Tables 1**)

Genes (10): SFT2D1 CUTC OMG LANCL1 CACNA1S SLC38A2 CMTR1 FXYD6 SNCB GRM3
Column: NIHMS1607577-supplement-2.xlsx-Supplementary_Table_5b_HIV__Del-Unnamed_125
Caption: Kampala. Of these, 118 comprised our discovery cohort and 89 comprised our extension cohort (**Supplementary Tables 1**)

Genes (10): SIAE ANKS1A NMUR1 GINM1 GRM8 CAPN2 SPARC PRR13 PLCE1 PDK2
Column: NIHMS1607577-supplement-2.xlsx-Supplementary_Table_5b_HIV__Del-Unnamed_126
Caption: Kampala. Of these, 118 comprised our discovery cohort and 89 comprised our extension cohort (**Supplementary Tables 1**)

Genes (11): KANSL2 CAPZA1 TAGAP DAAM2 SPINK1 SUFU C11orf71 PEX12 STK25 GTF2I SYCE1L
Column: NIHMS1607577-supplement-2.xlsx-Supplementary_Table_5b_HIV__Del-Unnamed_127
Caption: Kampala. Of these, 118 comprised our discovery cohort and 89 comprised our extension cohort (**Supplementary Tables 1**)

Genes (9): DDAH2 PHB1 ADAT2 COPS8 SPOCK1 PANK1 SLC38A4 ROBO4 CAPZB
Column: NIHMS1607577-supplement-2.xlsx-Supplementary_Table_5b_HIV__Del-Unnamed_128
Caption: Kampala. Of these, 118 comprised our discovery cohort and 89 comprised our extension cohort (**Supplementary Tables 1**)

Genes (10): GUSB STK10 CAPN10 PNMT RESF1 SLC35F2 CCSER2 MTCH1 STXBP5 CASP9
Column: NIHMS1607577-supplement-2.xlsx-Supplementary_Table_5b_HIV__Del-Unnamed_129
Caption: Kampala. Of these, 118 comprised our discovery cohort and 89 comprised our extension cohort (**Supplementary Tables 1**)

Genes (10): SPDEF KIF21A EXOC6 CASQ1 SP140 HGF TAF7 RAB39A PACRG SEPTIN4
Column: NIHMS1607577-supplement-2.xlsx-Supplementary_Table_5b_HIV__Del-Unnamed_130
Caption: Kampala. Of these, 118 comprised our discovery cohort and 89 comprised our extension cohort (**Supplementary Tables 1**)

Genes (10): CASQ2 C16orf95 TCF7 RAET1E HIP1 SLC48A1 IKZF2 SHLD2 MED1 BTG4
Column: NIHMS1607577-supplement-2.xlsx-Supplementary_Table_5b_HIV__Del-Unnamed_131
Caption: Kampala. Of these, 118 comprised our discovery cohort and 89 comprised our extension cohort (**Supplementary Tables 1**)

Genes (8): LMBR1L MNX1 CCNJ PPY NXPE4 FASTKD2 ZNF354A RUNX3
Column: NIHMS1607577-supplement-2.xlsx-Supplementary_Table_5b_HIV__Del-Unnamed_132
Caption: Kampala. Of these, 118 comprised our discovery cohort and 89 comprised our extension cohort (**Supplementary Tables 1**)

Genes (10): PSMB3 PASK MARCHF5 TTC12 BRPF3 TCOF1 ZC2HC1B HNRNPA2B1 SMAGP CD1A
Column: NIHMS1607577-supplement-2.xlsx-Supplementary_Table_5b_HIV__Del-Unnamed_133
Caption: Kampala. Of these, 118 comprised our discovery cohort and 89 comprised our extension cohort (**Supplementary Tables 1**)

Genes (10): C6orf15 PYY CD1B TGFBI DIP2B ATG4B NKAPD1 CNKSR3 HOXA1 CNNM2
Column: NIHMS1607577-supplement-2.xlsx-Supplementary_Table_5b_HIV__Del-Unnamed_134
Caption: Kampala. Of these, 118 comprised our discovery cohort and 89 comprised our extension cohort (**Supplementary Tables 1**)

Genes (10): PACSIN1 TTC1 CD1C RAET1L ELMOD1 PSMD3 CALCOCO1 WBP1L HOXA2 OBSL1
Column: NIHMS1607577-supplement-2.xlsx-Supplementary_Table_5b_HIV__Del-Unnamed_135
Caption: Kampala. Of these, 118 comprised our discovery cohort and 89 comprised our extension cohort (**Supplementary Tables 1**)

Genes (10): UBE2B HOXA3 DNPEP PSMD11 FOXRED1 DEF6 NCKAP5L CD1D PNLDC1 CRTAC1
Column: NIHMS1607577-supplement-2.xlsx-Supplementary_Table_5b_HIV__Del-Unnamed_136
Caption: Kampala. Of these, 118 comprised our discovery cohort and 89 comprised our extension cohort (**Supplementary Tables 1**)

Genes (8): SCN3B RAB5C HOXA4 SH3BP4 MYG1 UBE2D2 CEP55 CD1E
Column: NIHMS1607577-supplement-2.xlsx-Supplementary_Table_5b_HIV__Del-Unnamed_137
Caption: Kampala. Of these, 118 comprised our discovery cohort and 89 comprised our extension cohort (**Supplementary Tables 1**)

Genes (10): RAD51C ETV7 HOXA5 KCNE4 CD2 ATG101 TXLNB CWF19L1 VPS11 VDAC1
Column: NIHMS1607577-supplement-2.xlsx-Supplementary_Table_5b_HIV__Del-Unnamed_138
Caption: Kampala. Of these, 118 comprised our discovery cohort and 89 comprised our extension cohort (**Supplementary Tables 1**)

Genes (10): WNT8A RNLS RAD51D CUTA NGEF HOXA6 SPATS2 CD247 TEX12 DACT2
Column: NIHMS1607577-supplement-2.xlsx-Supplementary_Table_5b_HIV__Del-Unnamed_139
Caption: Kampala. Of these, 118 comprised our discovery cohort and 89 comprised our extension cohort (**Supplementary Tables 1**)

Genes (9): PPIL1 CRTAM RARA HOXA7 NME5 CD5L C6orf118 PI4K2A TMEM106C
Column: NIHMS1607577-supplement-2.xlsx-Supplementary_Table_5b_HIV__Del-Unnamed_140
Caption: Kampala. Of these, 118 comprised our discovery cohort and 89 comprised our extension cohort (**Supplementary Tables 1**)

Genes (9): CCHCR1 RPAP3 TNFRSF8 HIF1AN RPL19 TMPRSS4 PNKD PDLIM4 HOXA9
Column: NIHMS1607577-supplement-2.xlsx-Supplementary_Table_5b_HIV__Del-Unnamed_141
Caption: Kampala. Of these, 118 comprised our discovery cohort and 89 comprised our extension cohort (**Supplementary Tables 1**)

Genes (10): CD34 WDR27 SLF2 STC2 SNED1 IFT46 RPL23A BLTP3A HOXA10 DNAJC22
Column: NIHMS1607577-supplement-2.xlsx-Supplementary_Table_5b_HIV__Del-Unnamed_142
Caption: Kampala. Of these, 118 comprised our discovery cohort and 89 comprised our extension cohort (**Supplementary Tables 1**)

Genes (9): ADAMTS20 SHPRH RPL27 HOXA11 GIGYF2 PRDM10 TBC1D22B EIF4EBP3 CD48
Column: NIHMS1607577-supplement-2.xlsx-Supplementary_Table_5b_HIV__Del-Unnamed_143
Caption: Kampala. Of these, 118 comprised our discovery cohort and 89 comprised our extension cohort (**Supplementary Tables 1**)

Genes (9): TM9SF3 IFT54 SLC38A1 DSCAML1 CD53 PCDHGB4 SAYSD1 RPS6KB1 HOXA13
Column: NIHMS1607577-supplement-2.xlsx-Supplementary_Table_5b_HIV__Del-Unnamed_144
Caption: Kampala. Of these, 118 comprised our discovery cohort and 89 comprised our extension cohort (**Supplementary Tables 1**)

Genes (8): CSRNP2 GRAMD1B ABCA12 CD58 CCL1 ENTPD7 APOM CDC23
Column: NIHMS1607577-supplement-2.xlsx-Supplementary_Table_5b_HIV__Del-Unnamed_145
Caption: Kampala. Of these, 118 comprised our discovery cohort and 89 comprised our extension cohort (**Supplementary Tables 1**)

Genes (9): PUS7L ARHGAP20 BTNL2 CCL2 CDA PRR18 AGFG2 AS3MT ADAM19
Column: NIHMS1607577-supplement-2.xlsx-Supplementary_Table_5b_HIV__Del-Unnamed_146
Caption: Kampala. Of these, 118 comprised our discovery cohort and 89 comprised our extension cohort (**Supplementary Tables 1**)

Genes (9): CDK11B LRFN2 CNPPD1 HSPB1 ZC3H12D USP28 STAMBPL1 FGF18 CCL3
Column: NIHMS1607577-supplement-2.xlsx-Supplementary_Table_5b_HIV__Del-Unnamed_147
Caption: Kampala. Of these, 118 comprised our discovery cohort and 89 comprised our extension cohort (**Supplementary Tables 1**)

Genes (10): CDC20 ECT2L AASDHPPT HDAC3 CPNE5 HTR5A FAM186B SEMA4G CCL3L1 STK36
Column: NIHMS1607577-supplement-2.xlsx-Supplementary_Table_5b_HIV__Del-Unnamed_148
Caption: Kampala. Of these, 118 comprised our discovery cohort and 89 comprised our extension cohort (**Supplementary Tables 1**)

Genes (9): CCL4 SQSTM1 AVPI1 HUS1 NUP43 TMEM117 LSM2 CDC42 PKNOX2
Column: NIHMS1607577-supplement-2.xlsx-Supplementary_Table_5b_HIV__Del-Unnamed_149
Caption: Kampala. Of these, 118 comprised our discovery cohort and 89 comprised our extension cohort (**Supplementary Tables 1**)

Genes (10): CDKN2C C6orf47 RAET1G P4HA2 GMPPA CCL5 ICA1 HPSE2 TP53AIP1 TUBA1C
Column: NIHMS1607577-supplement-2.xlsx-Supplementary_Table_5b_HIV__Del-Unnamed_150
Caption: Kampala. Of these, 118 comprised our discovery cohort and 89 comprised our extension cohort (**Supplementary Tables 1**)

Genes (10): IFRD1 ALG10 CD52 ABCG4 SUMO4 SMARCAL1 CCL7 MMS19 LY6G5B ATP6V0E1
Column: NIHMS1607577-supplement-2.xlsx-Supplementary_Table_5b_HIV__Del-Unnamed_151
Caption: Kampala. Of these, 118 comprised our discovery cohort and 89 comprised our extension cohort (**Supplementary Tables 1**)

Genes (10): PTTG1 IGFBP1 CCL8 ANO7 SPRYD3 C6orf120 CENPF LY6G6D ROBO3 NOC3L
Column: NIHMS1607577-supplement-2.xlsx-Supplementary_Table_5b_HIV__Del-Unnamed_152
Caption: Kampala. Of these, 118 comprised our discovery cohort and 89 comprised our extension cohort (**Supplementary Tables 1**)

Genes (10): PRLH CFAP68 ZFAND3 CCL11 PDLIM7 IGFBP3 RCC1 SAMD5 SLC61A1 CUEDC2
Column: NIHMS1607577-supplement-2.xlsx-Supplementary_Table_5b_HIV__Del-Unnamed_153
Caption: Kampala. Of these, 118 comprised our discovery cohort and 89 comprised our extension cohort (**Supplementary Tables 1**)

Genes (10): IL6 RNF26 CHI3L1 COX14 FBXL15 CCL13 GPSM3 CNOT8 IYD THAP4
Column: NIHMS1607577-supplement-2.xlsx-Supplementary_Table_5b_HIV__Del-Unnamed_154
Caption: Kampala. Of these, 118 comprised our discovery cohort and 89 comprised our extension cohort (**Supplementary Tables 1**)

Genes (9): SIRAL1 ANKMY1 CHI3L2 FKBPL IMPDH1 CCL14 ZCRB1 ARMH3 HAND1
Column: NIHMS1607577-supplement-2.xlsx-Supplementary_Table_5b_HIV__Del-Unnamed_155
Caption: Kampala. Of these, 118 comprised our discovery cohort and 89 comprised our extension cohort (**Supplementary Tables 1**)

Genes (9): INHBA SCLY CCL15 HPS6 DRC2 CHIT1 MED7 NLRX1 ILRUN
Column: NIHMS1607577-supplement-2.xlsx-Supplementary_Table_5b_HIV__Del-Unnamed_156
Caption: Kampala. Of these, 118 comprised our discovery cohort and 89 comprised our extension cohort (**Supplementary Tables 1**)

Genes (8): MYOT CHML CCL16 MMRN2 MSANTD2 INSIG1 FMNL3 ASB1
Column: NIHMS1607577-supplement-2.xlsx-Supplementary_Table_5b_HIV__Del-Unnamed_157
Caption: Kampala. Of these, 118 comprised our discovery cohort and 89 comprised our extension cohort (**Supplementary Tables 1**)

Genes (10): SLC68A1 SLC44A4 CCL18 ALG9 CAB39 ADAMTS2 CERS5 GTF2H5 LYST IRF5
Column: NIHMS1607577-supplement-2.xlsx-Supplementary_Table_5b_HIV__Del-Unnamed_158
Caption: Kampala. Of these, 118 comprised our discovery cohort and 89 comprised our extension cohort (**Supplementary Tables 1**)

Genes (9): CLMP CHRM3 ITGB8 VWA7 PRKAG3 C10orf95 NRG2 CCL23 PCED1B
Column: NIHMS1607577-supplement-2.xlsx-Supplementary_Table_5b_HIV__Del-Unnamed_159
Caption: Kampala. Of these, 118 comprised our discovery cohort and 89 comprised our extension cohort (**Supplementary Tables 1**)

Genes (9): UGT1A10 PDZD7 CHRNB2 KRT71 SDF2 NHERF4 MPIG6B KCND2 CXCL14
Column: NIHMS1607577-supplement-2.xlsx-Supplementary_Table_5b_HIV__Del-Unnamed_160
Caption: Kampala. Of these, 118 comprised our discovery cohort and 89 comprised our extension cohort (**Supplementary Tables 1**)

Genes (9): UGT1A8 JHY KCNH2 LARP4 LY6G6C STN1 CKS1B MACROH2A1 SRSF1
Column: NIHMS1607577-supplement-2.xlsx-Supplementary_Table_5b_HIV__Del-Unnamed_161
Caption: Kampala. Of these, 118 comprised our discovery cohort and 89 comprised our extension cohort (**Supplementary Tables 1**)

Genes (8): SGCA UGT1A7 CCDC15 UBTD1 CLCA1 SLC2A13 LY6G5C KEL
Column: NIHMS1607577-supplement-2.xlsx-Supplementary_Table_5b_HIV__Del-Unnamed_162
Caption: Kampala. Of these, 118 comprised our discovery cohort and 89 comprised our extension cohort (**Supplementary Tables 1**)

Genes (8): CLCN6 LRRK2 CFAP43 UGT1A6 PRRT1 LAMB1 RNF14 TMPRSS5
Column: NIHMS1607577-supplement-2.xlsx-Supplementary_Table_5b_HIV__Del-Unnamed_163
Caption: Kampala. Of these, 118 comprised our discovery cohort and 89 comprised our extension cohort (**Supplementary Tables 1**)

Paper: PMC7498180 (part 2 of 10)
